Paper: PMC10951303
Source: Rummagene, which extracts columns of genes from supplementary tables. Genes are given as human symbols even where the study used another organism, and not in the table's order.

Column: 42003_2024_5939_MOESM3_ESM.xls-F1a-Unnamed_0
Genes (356): RPAIN SMC4 RDM1 ANKRD44 MAPK1 VEGFA POLG2 PRKCG COPS5 COPS8 WNT3 RAD51C TIMELESS COPS7A NEIL3 WRN CIB1 MPG UBE2A COPS7B PARP3 FBH1 CUL4A UBE2T POLR2C ARID1B CDKN2D PRPF19 ATRIP ARID2 YBX1 RFC5 RFC2 APEX2 MSH5 POLD4 ATM ABL1 PIAS4 TRIM28 UBE2V2 MUTYH SPO11 CDC25B BAZ1A POLB NCAPG NCAPH2 RPA1 TCEA1 STAG1 FANCG DCLRE1A POLR2A POLE2 NUDT1 RFC4 UPF1 RPS27L ERCC8 CNOT7 SETX NCAPH DUT SOD1 ZRANB3 CDKN2A NTHL1 USP1 STAG2 IP6K3 RNF8 TOPBP1 NPM1 UBA2 EXO1 OGG1 MSH2 ALKBH2 ERCC3 EYA3 ATXN3 HINFP CDK2 MSH3 BLM PIAS1 BTG2 TP53 UBD RAD23B GTF2H5 FANCD2 SMARCC1 XRCC2 GTF2H4 RIF1 PDS5B UBA1 CLSPN RFC3 PARP4 UBC POLG RAD21 POLR2F PDS5A BABAM2 COPS2 KAT2A FANCA WDR48 RRM2 MGMT GEN1 ASF1B CRY2 FANCC UBE2N NCAPD2 MVP POLE PIF1 EID3 RBX1 WEE1 TOP2B UBE2B APTX TNP1 DNTT LIG4 CHAF1A EME2 ASF1A PINX1 NCAPG2 MLH1 FANCL POLR2I PNKP HMGB1 NFATC2IP NEIL1 EYA1 PRMT6 RPA3 ERCC2 FEN1 RAD9A RAD54L TYMS PMS2 XRCC3 POLD3 ZSWIM7 TIPIN SMC5 RAD17 PBRM1 RAD18 ARID1A NHEJ1 POLK PARP2 NSMCE3 TDP2 POLR2L MDM2 FANCB HLTF H2AZ1 POLM VCP TDG TOP2A PER3 MEN1 CDC25A HELQ POLR2K CDK4 PIAS3 RRM1 RECQL UNG DDB1 SMC2 GPS1 ERCC6 GTF2H1 HFM1 EME1 RPA4 ANKRD52 TADA3 GTF2H2 PER2 MDC1 PER1 CETN2 CSNK1D TENT4A BRCA1 PPP4R1 HUS1B COPS4 SMARCD1 ANKRD28 SMARCA5 RAD1 CLK2 LIG1 MNAT1 XPC PPP4R2 DDX11 HUS1 TP73 FANCE DDB2 TOP3A CSNK1E H2AX SMARCAD1 DMC1 POLE3 POLR2J SMARCA2 TREX1 RASSF7 NCAPD3 DNMT1 AMN1 TELO2 POLR2B PMS1 TRIP13 MSH6 FANCF POLA1 NBN PPP4R4 MUS81 CDC5L UBE2NL TNKS RBBP8 SMARCC2 GADD45G IGHMBP2 HMGB2 MMS19 PPP6C MSH4 BRCA2 POLR2H DLGAP5 COPS3 TP53BP1 LIG3 MRE11 MYBBP1A POLR2D HES1 MLH3 NSMCE2 POLD2 FANCM ALKBH1 APEX1 SMARCB1 BARD1 RAD54B SMC1A RFC1 PCNA UBE2V1 BRIP1 GTF2H3 DCLRE1B XAB2 PRKDC SMG6 BRCC3 BRD7 PARP1 ALKBH3 GADD45A SMUG1 RAD51 RNF168 UIMC1 SMARCE1 CHEK1 POLE4 PPP4C POLR2G ATR RAD52 TOP3B TREX2 XRCC5 APLF PARG CRY1 POLL SIRT1 POLR2E CHEK2 NSMCE4A PIAS2 FANCI RAD50 UVRAG BAZ1B SETMAR BAP1 SMC1B RAD9B POLQ CDKN1A SMC6 TOP1 TDP1 RRM2B SMARCA4 MBD4 BCAS2 POLH RTEL1 MTOR ABRAXAS1 RAD23A PALB2 UBE2I RECQL4 XRCC6 KAT5 NSMCE1 UBB CDK7 ATF2 COPS6 RPA2 POLD1 NEIL2 RECQL5 XRCC1 PAXIP1 SMC3 DCLRE1C SMARCAL1 METTL14 PLRG1 ATP23

Column: 42003_2024_5939_MOESM3_ESM.xls-F1f-Unnamed_0
Genes (67): SPO11 NCAPG2 CDKN1A POLE2 DCLRE1C MSH5 FANCE PARP1 TP53BP1 PIF1 PER1 CETN2 POLA1 FANCB TOP2A GADD45A DLGAP5 ANKRD44 MSH2 NPM1 PPP4R4 DNMT1 HMGB2 HES1 DNTT XRCC3 BARD1 DDB2 TNP1 PRKCG RRM2 POLD1 TREX2 SOD1 MLH3 TIPIN EXO1 RECQL4 RAD51 BRCC3 STAG2 FEN1 PIAS3 NUDT1 IP6K3 SMC1A UBE2A FANCD2 XRCC2 CHAF1A BLM ASF1B CRY2 FANCI EYA1 MDC1 TRIP13 RIF1 CHEK1 SMC1B GTF2H4 DMC1 NCAPG H2AX TREX1 LIG1 GADD45G

Column: 42003_2024_5939_MOESM3_ESM.xls-F1g-Unnamed_0
Genes (5): POLD1 TOP2A PARP1 BARD1 NUDT1
